Paper: PMC7488265
Source: Rummagene, which extracts columns of genes from supplementary tables. Genes are given as human symbols even where the study used another organism, and not in the table's order.

Column: 12915_2020_855_MOESM3_ESM.xlsx-Table_S2-Unnamed_37
Caption: we subjected adults from each location to the heat stress of 28 °C and **3**  Additional file 3: Table S1 - Gene expression under stress conditions. Table S2 - Transcripts that are differentially expressed in both MA and NC populations. Table S3 - Transcripts that are differentially expressed in MA populations. Table S4 - Transcripts that are differentially expressed in NC populations. Table S5 - REVIGO summary outputs. Table S6 - GSEA output. Table S7 - Transcription factors differentially expressed under combined stress conditions. Table S8 - GSEA on subclusters. Table S9 - nCounter probes
Genes (266): ABCB10 ABCF2 ABHD10 ABHD5 ABRACL ADAT1 ADRA1B ADRB1 ALDH4A1 ALDH8A1 ALKBH6 ANKEF1 ANKRD10 ANKRD49 ARIH1 ASMT ATF2 ATF4 ATXN1 AVL9 B3GNT5 BAG3 BBOX1 BCL2L1 BCL3 BHMT BLM BPHL C1QTNF9 CAPN6 CASP8 CBX8 CENPO CHCHD10 CHRNA3 CHURC1 CIRBP CKAP2L CNTN5 COASY COMMD5 CREBL2 CREBRF CRYL1 CSTF2 CUBN CYCS CYLD CYP17A1 DDX41 DELE1 DFFB DGCR6 DHRS7 DMGDH DMRTA1 DMRTA2 DNAAF4 DNAJB5 DSCAML1 DUSP1 DUSP10 DUSP16 EEPD1 EGR1 EIF2AK3 ELK1 EPAS1 ETV6 FAM177A1 FBXO11 FBXW4 FGF16 FGGY FKBP8 FOSL2 FOXO3 FOXRED1 GADD45G GARRE1 GGH GINS1 GLOD4 GLUL GMDS GNMT GRB14 GTF2H4 H2BC3 H3C13 HDC HELT HES1 HIGD1A HIPK3 HLF HNMT HNRNPD HSP90AB1 HSPA4L HSPA8 HSPB1 HSPBAP1 HTR1F IDS IFIH1 INO80C IRF1 ISM2 IVNS1ABP JAZF1 JMJD6 JMJD7 JUN KCNH7 KEAP1 KHK KLHL20 KMT5A LACTBL1 LAMTOR4 LARP6 LGR4 LIPT1 LONRF3 MAF MAP2K6 MAP3K1 MAPK6 MARCO MBNL3 METTL4 MGMT MIOX MITF MIX23 MLF2 MMACHC MOS MRPS16 MRPS28 MTHFR MXD1 NANOS1 NCOA4 NDUFA10 NFE2L1 NFKB1 NFKBIE NGFR NLE1 NNMT NTHL1 PAAF1 PARD6B PAX7 PCK1 PCMTD1 PDF PDK4 PFKFB3 PFN4 PIGF PIGX PIWIL2 PLCD4 PLSCR3 PNKD POLK POLR2A POLR2H POMGNT2 POP5 PPAT PPM1K PPP1R27 PPP1R3A PPP1R3E PRELID3A PRODH PUDP PXDN RAB13 RAB21 RAB30 RALGPS2 RASL12 RDH14 RERG RFC2 RFC3 RFK RHOBTB2 RNF217 SAMD11 SAMHD1 SDCBP SETD9 SIRT1 SIRT4 SLC16A10 SLC18B1 SLC23A2 SLC25A13 SLC25A16 SLC25A18 SLC25A20 SLC25A33 SLC25A43 SLC2A8 SLC52A3 SLC6A7 SLC9A7 SLC9A8 SMPDL3B SMYD4 SNAP29 SNU13 SOX14 SPSB1 SQSTM1 SRA1 STARD7 STX6 SUMF1 TBC1D7 TBXAS1 TENT5C THAP4 THUMPD1 TIMP4 TMA16 TMEM218 TMEM41A TNFAIP1 TNFAIP3 TNFSF13 TOB1 TP53INP1 TRAF3 TRAFD1 TRAPPC2 TRIB2 TRIM45 TRPC7 TTBK2 TTC19 TUBA3D TUBD1 TUT1 UBALD2 UBXN7 ULK2 URI1 UTP4 VGLL4 VWA5A VWA7 WDR97 XRCC1 ZC3H12B ZFAND2B ZNF143 ZNF541 ZNF628 ZNF830

Column: 12915_2020_855_MOESM3_ESM.xlsx-Table_S3-Unnamed_23
Genes (194): A2ML1 ABCD4 ADA2 ADORA1 ADPRH ANAPC13 ANKRD49 ANKRD63 ARG2 ASRGL1 ASTL ATP7B BRIX1 CALHM5 CARF CASR CCDC17 CCT5 CDADC1 CDC23 CDC45 CENPA CEP20 CHCHD7 CHMP4C CHTF8 CRYL1 CUTC CYP2U1 DAPP1 DBH DCTD DCTPP1 DHH DIPK1B DPH5 DPM2 DYNLT5 EBF1 EDIL3 EFCAB11 EFCAB6 EGLN1 EI24 EIF3H EML6 ENPP5 ERG EXOSC4 FAAH2 FANCB FGFR2 FUCA1 GET1 GLB1L2 GLO1 GLUL GNPTAB GOSR2 GTF3C6 GXYLT2 H2BC3 H3C13 HERPUD1 HES1 HOXD3 IRF4 ITPA IVNS1ABP KCP KHK KIAA1958 KIF15 KLF10 LAMTOR5 LANCL3 LASP1 LENG9 LGR4 LIPT2 LMAN1 MCM4 MECR MEP1A METTL5 MIS18A MPHOSPH10 MRPL47 MRTFA MSH5 MTA2 MTCH2 MTIF2 MUSK MYNN NANP NAPEPLD NARS1 NAXD NCOA4 NEDD9 NKD1 NME7 NTAN1 OGG1 OTOA P3H1 PAICS PAIP2 PAPSS2 PCBP4 PCYT1A PEX3 PFDN1 PFDN2 PHYHD1 PIGA PKHD1L1 PLEKHA1 POLE4 POLG2 POLR1H POLR2G PRELID3A PRIMPOL PRSS16 QRFPR RAB20 RAD9B RADIL RANBP3 RBBP9 RCCD1 RENBP RFX3 RIOK1 RNF19B ROPN1L RUNX2 RWDD3 SDK2 SESN1 SH3PXD2B SLC22A13 SLC24A5 SLC25A14 SLC28A3 SLC30A3 SLCO4A1 SLX1A SLX9 SMOC1 SMYD4 SNAI2 SPOPL SRRD STARD10 STXBP4 SUMF2 TACR2 TAF1C TAT TDRD9 TEX30 THTPA TMEM101 TMEM183A TMEM80 TMT1A TOR1AIP2 TRAF2 TRAPPC2 TRPA1 TSEN2 TSPAN5 TSR3 TTLL1 TUBA3D TUT1 UBE2A UBL7 UBTF USP1 USP53 VANGL1 VCPKMT VPS13C YAP1 ZC3H12B ZFAND5 ZNF143 ZNF410 ZNF7 ZNF71

Column: 12915_2020_855_MOESM3_ESM.xlsx-Table_S4-Unnamed_23
Genes (192): ABAT ACAD8 ACOT9 ACSS3 ADCY10 AFG1L AGO2 ANKLE1 ANKRD45 ANKRD66 ARMC10 ASIC4 ASMTL BAK1 BICDL2 BLVRA BROX BUB3 C2 CASP2 CASP7 CCDC112 CD151 CDC45 CES5A CHMP2B CIAO2B CLOCK CLVS2 COQ10B CPSF3 CYB5R5 CYP17A1 CYP1B1 CYP2U1 DCC DCLRE1B DENND11 DHODH DHTKD1 DIMT1 DLL1 DNAAF4 DNAAF6 DNAJB4 DNAJB6 DNTTIP2 DTD1 DXO ECHDC3 EDIL3 FAM221B FAN1 FGFR1OP2 FRMD4B FUCA1 GPR107 GRHL1 GSAP GTPBP8 H2BC3 HDAC6 HMGCR HS3ST2 HTATIP2 IFT88 IKBKG IMMP2L ING3 ISCA1 IST1 KATNAL2 KHK KIF21B LSAMP LZTR1 MACROD1 MAP3K1 MAPK7 MAT2B MED18 MPDZ MPG MRM3 MRPL28 MSRB2 MTHFS NBN NELL2 NID1 NIF3L1 NOL9 NUB1 OFD1 OTUD5 PARP14 PDHX PGGHG PIK3C3 PIP4P2 PLA2G15 POLR3C POLR3K PPCDC PPP1R27 PPP1R3A PPTC7 PRDM6 PRDM9 PRMT1 PRPSAP2 PSAT1 PSMA1 PSMF1 PSMG3 PTPMT1 PTPN1 PUM3 PYCR3 RABEPK RABL2A RAD51D RBKS RDH12 RETN REXO2 RFTN1 RNF185 RNPC3 RPP14 RPP21 SCLY SCNN1B SERINC3 SIRT5 SLC31A2 SLC35A2 SLC52A3 SLC6A7 SLC71A1 SLC7A6OS SMN1 SNRNP25 SNX29 SORL1 SQOR SQSTM1 SRP14 SSU72 STAMBP STOML2 TADA1 TARBP1 TATDN1 TBC1D15 TBXAS1 TIMM22 TIMM23 TIMP3 TIMP4 TLCD1 TMEM107 TMEM11 TNRC18 TOM1L2 TPMT TRMT13 TRMT6 TRMT61A TRPC7 TSPAN5 TTC12 TTC38 TTLL10 TUBB6 UBAP1 UBE2N UQCC1 USP10 USP3 UTP23 UTP4 VPS28 VPS33A WDR26 WDR44 WDSUB1 WHR1 WWP1 ZFYVE1 ZNF367 ZNF511
